Source: Rummagene, which extracts columns of genes from supplementary tables. Genes are given as human symbols even where the study used another organism, and not in the table's order.

Genes (78): ANXA1, B2M, BACH2, BTLA, CCL16, CCL17, CCL27, CCL28, CCL5, CCR1, CCR4, CCR7, CCRL2, CD1A, CD2, CD3D, CD4, CD40, CD6, CD83, CD8A, CLEC2D, CLEC4C, CMA1, CSF1, CSF2RB, CXCL10, CXCL12, CXCL6, DDX4, EVI2B, FCRL3, GPR146, GZMK, HCST, HLA-DOB, HLA-E, HLA-F, ICOSLG, IDO1, IFNA5, IFNB1, IFNG, IFNGR2, IFNL2, IL10RB, IL12B, IL12RB2, IL1R2, IL26, IL27, IL3, IL36RN, IL7R, ITM2C, KLRC1, LAX1, NFE2L3, OAS3, PARVG, PDCD1, PMCH, PRF1, PTPRC, SIRPG, SLC35F2, SSH1, TGFBI, TMIGD2, TNFRSF10A, TNFRSF12A, TNFRSF18, TNFRSF21, TNFRSF8, TNFSF12, TNFSF9, VDR, VSIR
Column: JCMM-25-7545-s001.docx-0-Gene_sets
Caption: in TCGA cohort, we quantified the enrichment levels of 29 immune‐associated gene sets (Table **S2**)  Table S2  Click here for additional data file

Genes (79): ADPRH, BANK1, BMP1, BMP7, BMPER, BTNL2, CADM1, CCL22, CCL3, CCL7, CD19, CD1E, CD226, CD27, CD274, CD28, CD38, CD44, CD53, CD58, CD68, CORO1A, CSF3, CXCL1, CXCL13, CXCL3, CXCL8, CXCR3, GZMA, HLA-A, HLA-DRB1, HLA-G, HSD17B11, IFIT1, IFNA1, IFNA10, IFNA7, IFNAR1, IFNAR2, IL16, IL17C, IL17RC, IL1B, IL1RN, IL20RA, IL21R, IL2RA, IL34, IRF1, KIR3DL1, KLRF1, LAG3, LAIR2, LAMP3, LEPROT, LIMA1, LPXN, MS4A2, P2RY8, PAG1, PLAC8, PLAT, PTPRCAP, SCARB1, SELP, SELPLG, SPNS1, TBX21, TLR2, TMEM184C, TMPRSS6, TNF, TNFRSF13B, TNFRSF4, TNFRSF8, TNFRSF9, TNFSF10, TPO, VSIR
Column: JCMM-25-7545-s001.docx-0-Gene_sets_1
Caption: in TCGA cohort, we quantified the enrichment levels of 29 immune‐associated gene sets (Table **S2**)  Table S2  Click here for additional data file

Genes (74): AHCYL1, AHR, BLK, BMP6, BMP8A, CCL1, CCL18, CCND1, CCR3, CD14, CD160, CD209, CD27, CD48, CD52, CD70, CD86, CD8B, CLEC5A, CTLA4, CTSC, CXCR5, EVI2B, GCNT1, GZMB, HFE, HLA-C, HLA-DMB, IFIT2, IFNA14, IFNA2, IFNW1, IL12RB1, IL17F, IL1A, IL1R1, IL1R2, IL22RA2, IL23A, IL25, IL2RG, IL32, IL6R, ITK, KDM6B, KLHL6, LAX1, LGALS9, NCKAP1L, NDFIP2, NLRC3, PLA2G2D, PPARG, PRF1, SASH3, SH2D1A, SMAD2, TAP1, TARP, TGFA, TGFB1, TGFBR2, THEMIS2, TIPE3, TNFAIP2, TNFRSF11A, TNFRSF11B, TNFRSF17, TNFRSF1B, TNFRSF4, TNFSF14, TNFSF4, TPSAB1, VSIR
Column: JCMM-25-7545-s001.docx-0-Gene_sets_2
Caption: in TCGA cohort, we quantified the enrichment levels of 29 immune‐associated gene sets (Table **S2**)  Table S2  Click here for additional data file

Genes (70): ACP5, ANKRD10, ARHGAP25, BLNK, BMP3, BMPR1B, BMPR2, BST2, BTLA, CCL13, CCL17, CCL21, CCL5, CCR5, CD200R1, CD244, CD28, CSF2, CXCL10, CXCL11, CXCL2, CXCL5, CXCR4, CXCR6, CYBB, FYB1, GIMAP5, GIMAP7, GLYR1, HACL2, HCLS1, HHLA2, HLA-B, HLA-DPA1, ICOS, ICOSLG, IFIT3, IFNA13, IFNA16, IFNG, IL20RB, IL27RA, IL31, IL3RA, IL4, IL7R, ITGA2, LAPTM4B, LGMN, MEGF9, PDCD1, PDCD1LG2, PLEK, PTPRJ, SLAMF6, SOCS2, STAT1, STAT4, TCL1A, TIPE2, TNFAIP8, TNFRSF10C, TNFRSF14, TNFRSF25, TNFRSF4, TNFRSF9, TNFSF11, VAMP5, XCL2, ZBTB38
Column: JCMM-25-7545-s001.docx-0-Gene_sets_3
Caption: in TCGA cohort, we quantified the enrichment levels of 29 immune‐associated gene sets (Table **S2**)  Table S2  Click here for additional data file

Genes (63): ARHGAP30, ARHGAP9, CCL14, CD244, CD274, CD38, CD40, CD40LG, CD79A, CHST7, CSF1R, CSF2RB, CX3CL1, CXCL13, CXCL9, CYBB, ERI1, ETV7, FUCA1, GATA3, GIMAP4, HLA-DQB1, HLA-DRB5, HSDL2, ICOS, IFIT3, IFNA21, IFNE, IFNL1, IKZF2, IL10RA, IL13, IL15, IL17A, IL18, IL18R1, IL19, IL2, IL20, IL21R, IL22RA1, IL38, IL4R, IL5RA, IL7, IRF7, KLRK1, LAIR1, LAT, LCK, MNDA, MX1, NECTIN3, OAS1, PIK3CD, PLAUR, RIPOR2, SLAMF1, TBX21, TFRC, TGFBRAP1, TNFSF14, TNFSF4
Column: JCMM-25-7545-s001.docx-0-Gene_sets_4
Caption: in TCGA cohort, we quantified the enrichment levels of 29 immune‐associated gene sets (Table **S2**)  Table S2  Click here for additional data file

Genes (67): ACAP1, ADORA2A, AIM2, BCL2L1, BMP5, BMPR1A, CASP1, CCL22, CCL23, CCL4L1, CCR2, CD200, CD274, CD28, CD79B, CD80, CSF1, CSF2RB, CTLA4, CXCL17, CXCL9, EPOR, F5, GIMAP6, GPNMB, HLA-DOA, HLA-DQB2, HMOX1, HTATIP2, ICOS, IFFO1, IFNA17, IFNLR1, IL12RB2, IL16, IL17B, IL18BP, IL1RAPL2, IL21, IL26, IL2RB, IL36A, ILF3, ILKAP, INPP5D, IRF8, ISG20, NLRP12, NOX1, RETNLB, RNF145, SELL, SIT1, SLAMF1, TGFB1I1, TGFBR3, THADA, TNFRSF6B, TNFRSF8, TNFSF14, TNFSF15, TNFSF18, TNFSF8, TNFSF9, TRAF3, TRAF3IP3, TRAT1
Column: JCMM-25-7545-s001.docx-0-Gene_sets_5
Caption: in TCGA cohort, we quantified the enrichment levels of 29 immune‐associated gene sets (Table **S2**)  Table S2  Click here for additional data file

Genes (64): BMP15, BMP2K, BMP8B, CCL13, CCL19, CCL20, CCL3L1, CCL8, CCR6, CD177, CD276, CD86, CFH, CSF2RA, CSF3R, CST7, CXCR2, CXCR5, CXCR6, ENTPD1, FCRL1, FKBP1A, GNLY, HAVCR2, HLA-DPB1, HLA-DQA2, HS3ST2, IFIT2, IFNGR1, IKZF1, IL10RA, IL11RA, IL1RAP, IL33R, IL36B, IL36R, IL3RA, IL6, ITGA4, LILRA4, LTA, LY75, MMP7, MPEG1, MX1, NAB1, NETO2, NRP1, PADI4, PDCD1LG2, PLA2G2A, PRKCB, RRAGB, SLAMF1, STAT4, TIGIT, TIPE1, TNFAIP3, TNFRSF4, TNFRSF9, TNFSF13, TNFSF15, VTCN1, XCL1
Column: JCMM-25-7545-s001.docx-0-Gene_sets_6
Caption: in TCGA cohort, we quantified the enrichment levels of 29 immune‐associated gene sets (Table **S2**)  Table S2  Click here for additional data file

Genes (62): ACSL4, ADAT2, BMP10, BMP4, CCL11, CCL2, CCL3L3, CCR10, CD160, CD27, CD3G, CD79A, CD8A, CSF2, CXCR3, FCRL3, GPR171, GZMB, HLA-DQA1, HLA-DRA, HS3ST3B1, ICAM1, IFIT1, IFNA4, IFNA6, IL10, IL12RB2, IL13RA2, IL17RB, IL2RG, IL9R, ILF2, ILK, ISG15, KLRD1, LAG3, LGMN, MAL, MS4A1, MS4A6A, MX2, MZB1, NCF4, NFAT5, NOCT, NPTN, PAX5, PHEX, PVRIG, SELL, TGFB3, TIGIT, TIRAP, TNFRSF10B, TNFRSF10D, TNFRSF12A, TNFRSF13C, TNFRSF14, TNFRSF18, TNFSF12-TNFSF13, TNFSF18, XCL1
Column: JCMM-25-7545-s001.docx-0-Gene_sets_7
Caption: in TCGA cohort, we quantified the enrichment levels of 29 immune‐associated gene sets (Table **S2**)  Table S2  Click here for additional data file

Genes (61): ARHGAP15, BMP2, BTLA, CCL1, CCL15, CCL24, CCL25, CCL26, CCR7, CCR8, CD247, CD44, CD70, CFHR1, CHRNA6, CHST2, CX3CR1, CXCL16, DOCK2, GPR18, GPSM3, HLA-A, HVCN1, IDO2, IFITM3, IFNA8, IFNG, IFNK, IFNL3, IL13RA1, IL17RD, IL1RAPL1, IL24, IL2RB, IL31RA, IL33, IL36G, IL37, IL4I1, IL5, IL6ST, IL9, ILDR1, IRF4, LAIR1, LAYN, LILRB1, LY9, MMP9, MX2, OAS2, PLD4, RSAD2, SSTR3, TMT1A, TNFRSF1A, TNFRSF25, TNFSF4, TRANK1, XCL2, ZNF282
Column: JCMM-25-7545-s001.docx-0-Gene_sets_8
Caption: in TCGA cohort, we quantified the enrichment levels of 29 immune‐associated gene sets (Table **S2**)  Table S2  Click here for additional data file

Genes (60): BATF, CCL4, CCL5, CCR2, CCR8, CCR9, CD276, CD3E, CD48, CTLA4, CXCL13, CXCL14, CXCL9, CXCR1, DOCK11, DOK2, EPO, GRSF1, HLA-DMA, IL11, IL12A, IL15RA, IL17D, IL17RA, IL17RE, IL17REL, IL18RAP, IL1RN, IL22, IL23R, IL33, ILDR2, JAK1, KSR1, LCP2, LGALS9, LTA, MAGEH1, MFNG, PRKCQ, PTCRA, PTGES, RALGPS2, REL, STK10, TBC1D10C, TBX21, TGFB2, TGFBR1, TIGIT, TM4SF19, TNFAIP1, TNFAIP6, TNFRSF19, TNFRSF4, TNFSF10, TNFSF13B, TNFSF18, TNFSF8, TNFSF9
Column: JCMM-25-7545-s001.docx-0-Gene_sets_9
Caption: in TCGA cohort, we quantified the enrichment levels of 29 immune‐associated gene sets (Table **S2**)  Table S2  Click here for additional data file

Paper: PMC8335701
